Gene lists read by software from the paper's tables and supplementary files (Rummagene). Names were converted to human gene symbols, whatever the organism studied; row order is not kept.

Genes (6): ATF4, ATF6, DDIT3, EIF2AK3, ERN1, XBP1
Column: v1.xml-Table-ER_Stress_related_genes

Paper: PMC4575622
